Source: Rummagene, which extracts columns of genes from supplementary tables. Genes are given as human symbols even where the study used another organism, and not in the table's order.

Genes (10): CCND1 CCNE1 CCNG2 CDC20 CDKN1A CDKN1B CDKN3 GAPDH HUS1 RBL2
Column: ol-18-02-1225.nxml--Gene
Caption: were more upregulated genes than downregulated genes in Raji cells carrying LV-PVT1-shRNA (Fig. 3A; **Table II**)  Differentially expressed genes associated with the cell cycle in Raji cells followingPVT1 knockdownCCNG2RBL2CDKN1ACCNT1CASP3RBL1RB1HUS1CCND2CDC6CDKN1BTFDP2CDC16GADD45ACDKN3ABL1BRCA2CCNE1CCND1CDK6CDC20ATMCKS2CDK4

Genes (24): ABL1 ATM BRCA2 CASP3 CCND1 CCND2 CCNE1 CCNG2 CCNT1 CDC16 CDC20 CDC6 CDK4 CDK6 CDKN1A CDKN1B CDKN3 CKS2 GADD45A HUS1 RB1 RBL1 RBL2 TFDP2
Column: ol-18-02-1225.nxml--Gene_symbol

Paper: PMC6607259
